Paper: PMC12414451
Gene lists read by software from the paper's tables and supplementary files (Rummagene). Names were converted to human gene symbols, whatever the organism studied; row order is not kept.

Column: jir-18-12089.nxml-Table_1-Gene
Genes (7): E2F1, FCGR3A, FOXM1, GAPDH, HMOX1, PECAM1, UBE2C
